Paper: PMC11688182
Gene lists read by software from the paper's tables and supplementary files (Rummagene). Names were converted to human gene symbols, whatever the organism studied; row order is not kept.

Column: fphar-15-1459735.nxml-TABLE_1-List_of_RT-qPCR_primers_used
Genes (5): GAPDH, TRPA1, TRPM2, TRPM3, TRPV1
